Paper: PMC9495085
Source: Rummagene, which extracts columns of genes from supplementary tables. Genes are given as human symbols even where the study used another organism, and not in the table's order.

Column: animals-12-02433.nxml--Unnamed_0
Caption: components for nine different factor scores using the different relationship matrices are shown in **Table 5**  Estimated variance components, heritability and standard errors for 9 factor scores obtained using the pedigree relationship matrix (A) and combined genomic-pedigree relationship matrix (H)Factor ScoreF1F2F3F4F5F6F7F8F9
Genes (7): ATP5PF, F2, F3, F5, F7, F8, F9
